Paper: PMC12054225
Gene lists read by software from the paper's tables and supplementary files (Rummagene). Names were converted to human gene symbols, whatever the organism studied; row order is not kept.

Column: 12951_2025_3386_MOESM11_ESM.docx-3-Target_Protein
Genes (5): CD68, CD86, HMGB1, MRC1, NLRP3
